Gene lists read by software from the paper's tables and supplementary files (Rummagene). Names were converted to human gene symbols, whatever the organism studied; row order is not kept.

Genes (10): IGFBP5, NRIP1, PABPC1, EGF, MFGE8, ACSL3, IGFBP2, GMEB1, PRLH, ERAL1
Column: 1471-2164-10-177.nxml--Common_Name
Caption: milk production from examination of the most recent annotation of the human genome. Table **6**  Summary of the genes sequenced for the phylogenetic reconstructionNRIP1PIT1ITGBP55HT1FIGFBP2IGFBP5HFABPLACS35HT6GMEB1EGFERAPABPC1MFGE8PRRP

Paper: PMC2694835
